Gene lists read by software from the paper's tables and supplementary files (Rummagene). Names were converted to human gene symbols, whatever the organism studied; row order is not kept.

Genes (8): ACTB, AHR, ATXN2, CYP1A1, CYP1B1, PON2, SOD1, TARDBP
Column: 13024_2017_177_MOESM1_ESM.xlsx-Sheet1-Gene
Caption: data was analyzed on SDS software. qPCR primer sequences are available in Additional file **1**  (DOCX 36.4 kb)

Paper: PMC5420162
